Paper: PMC11225962
Source: Rummagene, which extracts columns of genes from supplementary tables. Genes are given as human symbols even where the study used another organism, and not in the table's order.

Column: v319.xml-Table_2-Gene_A
Genes (17): NFIA NAA10 RBPMS KTN1 ARID1A ERC1 UBE2D3 GPHN TAX1BP1 RBM25 SS18 ARID1B ATL2 ACTN1 NOL4L ANXA7 CTNNB1
